Paper: PMC8398471
Gene lists read by software from the paper's tables and supplementary files (Rummagene). Names were converted to human gene symbols, whatever the organism studied; row order is not kept.

Column: membranes-11-00623.nxml--Crystal_No
Caption: were investigated in order to determine the synthesis conditions for Al-containing ZSM-58 zeolite membranes. **Table 1**  Si/Al molar ratios of ZSM-58 crystals at various gel compositions at 423 K for 24 hMTI/SiO2C1C2C3C4C5C6C7C8
Genes (6): C2, C3, C4A, C5, C6, C7
